Paper: PMC8830315
Source: Rummagene, which extracts columns of genes from supplementary tables. Genes are given as human symbols even where the study used another organism, and not in the table's order.

Column: peerj-10-12910-s003.docx-0-Gene_Name
Caption: IL-18, AP-1, MAPK1 and IRAK1 and hybridization positions on the sequence were summarized in **Table S1**  RT-PCR primers of genes related to TLR4 pathway  Click here for additional data file
Genes (11): GAPDH, IL12B, IL18, IRAK1, IRF3, MAPK1, NLRP3, TBK1, TIRAP, TLR4, TRAF6
